Source: Rummagene, which extracts columns of genes from supplementary tables. Genes are given as human symbols even where the study used another organism, and not in the table's order.

Genes (6): GNG11, HCN4, KIAA1755, NEO1, RGS6, SYT10
Column: 41598_2020_Article_68567.nxml--Human_gene
Caption: Our experimental pipeline is outlined in Fig. **1**  Selected candidate genes and their zebrafish orthologues in GWAS-identified heart rate variability-associated lociENSG00000127920ENSG00000110976ENSG00000182732ENSG00000138622ENSG00000067141ENSG00000149633

Genes (5): GNG11, HCN4, KIAA1755, NEO1, RGS6
Column: 41598_2020_Article_68567.nxml--ENSG_stable_ID

Paper: PMC7367351
